Paper: PMC12748408
Gene lists read by software from the paper's tables and supplementary files (Rummagene). Names were converted to human gene symbols, whatever the organism studied; row order is not kept.

Column: 12105_2025_1872_MOESM1_ESM.docx-0-Gene_name
Genes (145): ACVR2A, AKT1, AKT2, AKT3, ALK, ALPK1, AR, ARHGAP26, ARHGAP6, AXL, BCOR, BRAF, BRD3, BRD4, CAMTA1, CCNB3, CCND1, CD274, CDKN2A, CHMP2A, CIC, CRTC1, CSF1, CSF1R, CTNNB1, DHX8, DICER1, DNAJB1, EGF, EGFR, EPC1, ERBB2, ERBB4, ERG, ESR1, ESRRA, ETV1, ETV4, ETV5, ETV6, EWSR1, FGF1, FGFR1, FGFR2, FGFR3, FGR, FOS, FOSB, FOXO1, FOXO4, FOXR2, FUS, GLI1, GRB7, GREB1, HMGA2, HRAS, IDH1, IDH2, IGF1R, INSR, JAK2, JAK3, JAZF1, KANSL1, KIT, KRAS, MAML2, MAP2K1, MAP3K8, MAST1, MAST2, MBTD1, MDM2, MEAF6, MET, MN1, MRTFB, MSMB, MUSK, MYB, MYBL1, MYC, MYOD1, NCOA1, NCOA2, NCOA3, NFATC2, NFE2L2, NFIB, NOTCH1, NOTCH2, NR4A3, NRAS, NRG1, NTRK1, NTRK2, NTRK3, NUMBL, NUTM1, OGA, PAX3, PAX8, PDGFB, PDGFD, PDGFRA, PDGFRB, PHF1, PHKB, PIK3CA, PKN1, PLAG1, PPARG, PRDM10, PRKACA, PRKACB, PRKCA, PRKCB, PRKCD, PRKD1, PRKD2, PRKD3, RAD51B, RAF1, RELA, RET, ROS1, RSPO2, RSPO3, SS18, SS18L1, STAT6, TAF15, TCF12, TERT, TFE3, TFEB, TFG, THADA, TMPRSS2, USP6, VGLL2, WWTR1, YAP1, YWHAE
